Paper: PMC6404302
Gene lists read by software from the paper's tables and supplementary files (Rummagene). Names were converted to human gene symbols, whatever the organism studied; row order is not kept.

Column: 12864_2019_5573_MOESM2_ESM.xlsx-Sheet1-Gene_name
Caption: the set of genes in all significantly enriched pathways and GO terms (Additional file **2**)  List of genes identified as enriched using the DAVID based enrichment analysis. Gene names and the positions in the genome (chromosome, start and end bp) clustered to at least one of the significantly enriched pathways and GO terms. (XLSX 24 kb)
Genes (112): IRS1, LRP6, DHDDS, ACBD4, PGAP3, PLBD1, ERLIN1, BRCA1, PAFAH1B2, CYP26A1, SESN2, KANSL1, PLCZ1, STAT5B, STAT5A, PLA2G5, ELOVL3, ST6GALNAC1, PHF20, FABP4, CAT, PNLIP, PTEN, ST3GAL1, ZDHHC16, ORMDL3, DGAT1, THY1, FADS6, MYOF, ARHGAP32, KAT2A, ABCG5, PMP2, FABP3, AGPS, APOA1, LIPK, OSBPL6, CRHR1, MOGAT1, PGS1, SLC51B, HTR2B, LIPN, ABCG4, ACLY, ETFBKMT, NR1D1, FABP12, PLEKHA5, SGPP2, STARD3, ZDHHC6, NAT9, TKFC, SCD, PRLH, NAGS, WDFY1, APOA4, PRKAA1, GGT7, LIPA, PIGH, PLCE1, ACOX1, NMT1, PLA2G2E, CH25H, PAFAH2, LDLRAP1, RDH12, MECR, APOA5, FASN, PCYT2, ST6GALNAC2, FABP9, ETNK1, ALG5, PLEKHA3, DPAGT1, GRB7, CHPT1, KAT7, HACD3, PAQR7, NUP35, B4GALNT2, AGPAT1, LIPM, PIGO, GPAA1, ACSL5, ACSL3, NHERF1, CYP17A1, LIPJ, PLCD3, FDXR, CYP26C1, ECHS1, STOML2, SLC37A4, GPAM, ABCG8, MGST2, KCNJ2, ACSS2, ATAT1, PLA2G2F
